Source: Rummagene, which extracts columns of genes from supplementary tables. Genes are given as human symbols even where the study used another organism, and not in the table's order.

Genes (29): CPSF1, CSTF1, CSTF2, CSTF2T, CSTF3, CUL1, FAM120A, FBXO11, FIP1L1, GTF2A1, HLTF, HNRNPK, INIP, INTS3, PDCD11, PGAM5, POLR1C, POLR2E, RBM14, RBM4, RNPC3, SNRPA1, SNRPB2, TCF7L2, TFAM, WDR33, WRN, XRCC5, XRCC6
Column: aaz9072_Table_S4.xlsx-Sheet1-Unnamed_6
Caption: aaz9072_Table_S4.xlsx

Genes (12): INTS1, INTS10, INTS11, INTS12, INTS2, INTS3, INTS4, INTS5, INTS6, INTS7, INTS8, INTS9
Column: aaz9072_Table_S5.xlsx-TCGA_Cox_analysis-Unnamed_1
Caption: aaz9072_Table_S5.xlsx

Genes (7): INTS10, INTS11, INTS2, INTS4, INTS6, INTS6L, INTS9
Column: aaz9072_Table_S5.xlsx-Affymetrix-Supplementary_Table_5_Kaplan_Meier_survival_analysis_performed_on_publicly_available_Affimetrix_RNA-seq_datasets_In_bold_the_subunits_with_a_K-M_pval_0_05
Caption: aaz9072_Table_S5.xlsx

Genes (32): API5, APOO, CELF1, CPSF1, CSTF1, CSTF2, CSTF2T, CSTF3, CUL1, FBXO11, FIP1L1, HNRNPK, INTS1, INTS3, INTS6, KHDRBS1, NDUFA2, PCLAF, RBM14, RBM27, RCC2, SEPTIN7, SERPINH1, SNRPA1, SRPRA, SYMPK, TCF7L2, THOC7, UTP20, WDR33, WRN, ZNF384
Column: aaz9072_Table_S1.xlsx-Sheet1-Unnamed_5
Caption: aaz9072_Table_S1.xlsx

Genes (24): ANKHD1, CPSF1, CPSF2, CPSF4, CSTF1, CSTF2, CSTF2T, CSTF3, CUL1, FBXO11, FIP1L1, HNRNPK, INIP, INTS3, INTS6, PDCD11, POLR2E, RBM14, SNRNP48, SNRPA, SRBD1, STN1, XRCC5, XRCC6
Column: aaz9072_Table_S3.xlsx-Sheet1-Unnamed_5
Caption: aaz9072_Table_S3.xlsx

Paper: PMC7455494
